Paper: PMC4285384
Gene lists read by software from the paper's tables and supplementary files (Rummagene). Names were converted to human gene symbols, whatever the organism studied; row order is not kept.

Column: v1.xml-Table_II-Genes
Genes (27): CARD14, ERAP1, IL23R, ZC3H12C, RIGI, PTTG1, KLF4, GJB2, ZNF816, UBE2L3, CSMD1, SERPINB8, TYK2, ZMIZ1, IL12B, TNIP1, TAGAP, RUNX3, IFNLR1, NFKBIA, NOS2, TNFAIP3, RNF114, TRAF3IP2, ELMO1, B3GNT2, ETS1
